Gene lists read by software from the paper's tables and supplementary files (Rummagene). Names were converted to human gene symbols, whatever the organism studied; row order is not kept.

Genes (1016): FAAH CEP128 SYTL4 ESRP2 H3C10 H2BC15 SLC22A6 B3GAT2 SLC16A9 PLK4 ATP6V0E2 H2AC14 CYP2U1 ALDOC ADAMTS14 PRDM13 TCEAL5 SOD3 BARD1 FSIP2 CDK2AP1 PILRA GJA1 CENPP RALYL IQCH SP5 CCHCR1 OIP5 UPP1 NDN FIGNL1 KIF20A ADORA2B CCDC18 CAPN6 MET FGF1 NCAM1 H2AC8 NME4 MERTK ADCY10 SYNGR1 CXXC4 RNF144B LRRN2 SFRP2 DKK2 PITPNM1 MYO5C CNRIP1 TK1 RAD51AP1 NEUROD4 NSF FGFR3 DNM1 PLA2G3 MAP6 FAM131C IRF4 OLIG2 SNRPN ARL4C MYOM2 NEUROG1 FCGBP THEMIS GPD1L MICAL2 DPYSL5 AIM2 F2RL1 TRIM32 IFI16 ACSL6 SIX4 TMEM72 RPA2 CHST10 CA5A TCF7L2 DTL SPAG6 CEP72 HSCB FAM131B LARP7 TRIM46 CD163 FBL TTLL8 KIF18A KIF24 PRR16 HHIP BPGM NCAPG2 RACGAP1 XDH MROH2A TTLL7 MCM8 TXK DHCR24 GRM2 TMEM151A CDS2 BRINP3 OSMR HMGCR GOLGA7B PTPRZ1 SELE CACNA1I CCDC158 MFAP4 PLAC8 DNAJC12 SLAMF1 CKS1B SSX2IP BAZ1A MCM3 RGCC PARD6B SNRPF RND1 NTRK2 THSD4 MBNL3 AURKA DCDC2 APRT RIT2 MLC1 SPRYD7 FECH GOT1 CABP7 GGT5 ARFGEF3 TOPBP1 ZNF804B DNAH7 CDCA7L PPP1R3C MYH11 ADORA1 SERPINB8 PEG3 PKMYT1 GPR176 OLFM1 RNF14 ANKRD13D DNMT3A PCLAF ABHD3 AK9 MTMR7 SLITRK6 GP6 MMS22L POLQ MYO15A CASKIN1 ARHGAP11A H2BC12 RAD51C NFIB KNTC1 SGMS1 RTN4RL2 HEPACAM2 MSI1 C1QTNF1 ADRB3 PATE2 PKIA PYCR1 CDCA5 ACYP1 NHLH1 LGI2 CACNB4 ITGB3BP HABP4 H2AC7 DHFR CNTN1 TMEM229A CCNB1 LHX5 KCNJ8 DNAJC6 FAM117A OXCT1 SEPTIN1 CASP4 CYGB MAD2L1 RCN3 CELF4 ECT2 RET NR4A3 CHAF1A GSE1 CD300LF APOBR ABCA13 UFSP1 SPON2 RTL9 ITIH2 PLPP3 BNC2 ATP6V1A RMI2 AK1 ZSCAN2 INPP5F TEAD2 GXYLT2 OGDHL KRT7 SCN2B SYNE2 CAMK2B SEMA3F RNASEL SYP GLI1 SGO1 ASCL1 PPP1R14B MCM5 ADAMTSL3 SERPINC1 TP63 PSMB9 ADAMTS19 HSD17B7 SLAMF6 DDX25 SYT13 APOL2 SPC24 RASAL1 EGFL6 GINS1 ESCO2 NEURL3 PHYHIPL H2AC4 CDCA2 MAP4K1 H2AC15 HAUS4 SCUBE2 DUSP4 DNAH1 TINAGL1 TRIP13 SLC25A37 NPTXR PCYT1B BTLA TMEM181 INCENP SLC13A4 TMC3 FAM131A TBC1D4 LSAMP RP1 RHBDL2 KIF14 ACSBG1 ACE2 RAB3A USH2A USP1 ASRGL1 CCR1 HLA-A COL14A1 HDAC11 MAP1LC3A SYT3 NTSR1 ATP1A2 CHST2 TTF2 MAD2L2 PASK NOTUM REEP6 ZNF423 CCL13 HTRA1 CENPM SLITRK1 CADM1 TREML2 RBFOX1 BCAN SLC6A13 DNAJC9 SCML4 ZNF473 PRDM1 STMN3 ADAMTSL5 SLC12A8 SINHCAF MCM10 FGF10 RNF208 CHTF18 SLC12A3 ADGRG3 SYBU NEUROG2 H3C6 UBAP1L CEND1 TNIP3 FRZB KLHL14 GPR17 MAGEE1 PRR11 SCOC STON2 ARHGAP9 ANKLE1 UPB1 GALNT13 RUNX1T1 CTH LAMB3 SLC4A3 EBF3 KCNK5 MASTL SNX16 PLCXD2 TFAP2C SC5D RAD51B ICA1L CEP55 PMF1 FKBP1B KCNJ10 UNC5A MYBL2 SLC6A17 KIF18B BCL3 NPR1 ALDH1A2 SUFU SOX8 CHMP4C PLA2G4E ZCWPW1 BAIAP2L1 NRM TNXB RNF128 IGFN1 TRPM1 ADH1C UGT1A6 ERCC6L MUTYH NR4A2 NWD1 KLF8 DLL4 SHTN1 CHAF1B JAKMIP3 KLHL35 IGSF3 SLC41A2 PBK ASPN ACP3 CDCA8 RASGRF1 NAPSA CHEK1 SPC25 CDCA3 ST6GALNAC6 SGSM1 KIF4A LY75 DSCC1 STX1B TTK F13A1 CLSTN3 NPAS1 H4C16 SYT7 GBP2 SLC25A39 ZBTB12 ESM1 MBLAC2 SLITRK4 FERMT1 BBS1 AURKB PDXK PIF1 LIN9 STMN4 MEGF6 KCNQ4 ANKRD34A TGFBR3 TBX4 PELI2 CDC45 TMEM204 CELSR1 HMGN1 CAMK2G RFC5 ADAP1 GAS2L3 CHL1 H2AZ2 CKMT1B TMEM100 E2F8 PNMA8B XIRP2 COL13A1 GEN1 H3C11 ZGRF1 PRCP OR1N2 CHCHD10 SLC8A3 CLU CD244 SCRG1 NTSR2 SNCB CLRN1 VWA5B1 CYP39A1 ITGA2 SGO2 NEGR1 UBE2T SPIN4 IRF1 TEX14 CDCA7 SLC45A1 ITGB7 LYVE1 CDK4 SLC7A14 CENPA MGLL THBS1 SLC22A17 STIL PPP1R14C CPAP ULBP1 KLHDC8A LOX NASP CDC25B CENPO EPB41L1 DMBX1 NMRAL1 GSTM5 RGS8 DES NGFR GSDMD CHP2 H4C15 RGS7 H3C12 CPLX2 ORC1 COL5A1 NKD2 DENND2D CCNB2 H2AC16 SLC6A1 PCTP ANO4 PROSER2 FOXM1 NNAT KIF2C EME1 GIMAP1-GIMAP5 ADGRD1 SHMT1 ACHE NSL1 CDC6 KCNJ9 FANCI LHFPL3 BIRC5 KIF1A PSMC3IP PLEKHB2 PGAP4 GLUL PCDHA3 PADI4 PPP1R3D JPH3 LMO1 H2AC17 CCDC68 PLA2G4A TACC3 FDFT1 H4C8 CENPI PKHD1 POLE2 APLP1 PDGFRA MDFIC H3-3A MSMO1 MRC1 CORO2A EML2 ARHGAP15 OSBPL1A MEGF10 CCNE2 FBXO41 NSDHL H2BC13 CSPG4 BEND6 STK32B SLFN13 ALDH1B1 COL26A1 SAPCD2 PLAGL1 CDKN2B TRIM66 RAC3 EHF NUP210L DUT DISP2 APLNR ACTG2 EXO1 POU2AF1 CD19 NRAP HELLS CTNND2 SCN1A CKAP2L REEP5 NECAB3 SYPL2 GLB1L2 DLGAP5 CDO1 CENPH LSS B4GALT6 SVOP EGFL8 GNAO1 TMOD1 TIMP1 MKRN1 NME5 FGF14 H3C4 BRIP1 IGF2 SLC17A7 RRAGD ACKR5 ERI1 ATP1B2 FGF9 SCN1B CCDC80 PHF19 OASL CD5L BORA PLK1 CSDC2 BUB1 NTRK3 CFAP69 PIMREG SLC9A5 MXD3 KIT H2AC11 TMEM59L KCTD15 ABCC2 H3C1 ACOT11 CENPL RFC3 NUP43 ATAD2 PSRC1 BLM FAIM2 PTER PTX3 EFNB3 MUC5B H2AC12 NAPB ARHGAP36 CEP152 ARHGAP28 GABRA1 AGTRAP STMN2 GNG3 DOK5 KIF23 ATP9A KIF22 MAP7D2 L1CAM VSNL1 RAB32 FAM219A KCNJ6 MAP3K9 EPS8L2 DHRS4 IL27RA MAP3K13 WDR76 SYCE2 CBX6 CCL2 HASPIN F3 PAX5 ATP8B4 NTNG1 VASH2 CCDC40 RASGRP2 OSBPL3 ACOT7 SMPDL3B NCAPD2 SPOCK1 TECRL BRINP1 RECQL4 TGFA TNNT2 CD200 SKA1 AMY2A RIPPLY3 SOX21 ANKH NAP1L5 DIRAS1 SRGAP3 ZDHHC2 PPARGC1A MAP1A FOXN2 SKA3 GAS7 KIFC1 NIPA1 CALN1 TMEM169 TMTC2 CENPN TFAP4 ENO2 GRB14 KCNE3 P4HA3 NMI CDS1 CENPU ARAP2 SLC7A8 TUBA1C MSH5 GPR141 POLA1 TYMS TTPA SNAP47 HCN4 PHACTR3 TSKU FAM135B HDC INSIG1 TGM2 SLC39A12 FDPS H4C14 SLC25A18 DIAPH3 TBX15 GINS2 SERPINE1 TFAP2A H3C13 RIMS4 GLI2 DNAH17 CDC20 RAI2 ARHGEF3 ZCCHC18 MEX3A GPC4 TPPP IGIP PTPN18 TFDP2 NKX2-1 SKIDA1 LINGO4 STAP1 NEIL3 FNDC5 PAX2 PRDM8 H2AX ATOH1 MCTP1 GPRASP1 GSTM2 IQGAP3 ZFYVE28 ACSL3 CLMN UNG PI4K2B GPC2 MAPT RAG1 SLC38A1 OPTN CDHR1 RHOD SPAG4 ATL1 PAQR7 SMAD6 PRTG PCDHA5 GLRB MYOCD GBP6 VAT1L CBS HYLS1 CABLES1 NYAP1 TICRR FANCF HMGB2 NPHS1 NELL2 SNAP91 DPYSL3 NEK2 LMNB1 DSP OTOA NOD2 DEPDC1B FIGN SPAG17 GALNT18 TIMP2 CUBN SERPINE2 FAM220A BNIP3L CEP170B HCN2 ZWILCH PSD4 TROAP PAQR9 SCD GLCE TMOD2 TNFRSF11B KRT222 ADAMTS6 OLFML2B NDRG1 IKZF3 OR2L2 CCDC39 CLEC3B DAB1 MCM7 MPP2 VCAN GRK1 EDIL3 SLC12A5 SMC2 CCDC60 YDJC CENPQ DCBLD1 PRKCZ ABRACL GARNL3 SPINT1 SPDL1 PCDHA7 SLC8A2 RTN4R SLC29A1 FBN1 PCBD1 KPNA2 CCDC184 ACSS1 SLC8A1 STXBP1 YBX2 TNFRSF9 SHISA6 KCNC4 TSPYL4 HBEGF NR1D1 KCNA6 GJA4 LONRF2 H3C2 H4C12 SUV39H2 ORAI2 LGI1 STRA6 NANOS3 ARSI ACAP1 BRCA1 H3C7 TM7SF2 CKAP2 SLFN12L LBX1 EID3 GMNN GDAP1 PNPO LRP1B CCDC190 TTC9B ALX4 HHEX WEE1 LEPR ASF1B IGSF1 ARHGEF39 OR51E2 TMEM150C PGM2L1 WDR72 PLEKHO2 CHGA UBE2O FANCA CXCL10 PARPBP DNM3 SLC6A15 CENPK GNAI1 PTPN7 RGS16 FGF5 TUBA4A ARHGAP19 ZNF705A CLDN6 NAP1L3 IPCEF1 HAS2 EEF1A2 CST3 CAMK2N2 PANX2 PCDHAC1 KCTD13 PRX LSM11 MELK DRAXIN SLC36A1 GATM ETV4 PLA2G4C IGFBPL1 SMO RDM1 APOB HECW2 ZBP1 TRIM59 GAP43 ALOX12 COL6A3 CDC25C PTPRU CLEC2L HFM1 ATP2A3 FREM1 NCAPG OLIG1 GLT1D1 ADAMTS2 SULF2 MCM4 HMCN2 NRXN2 CPEB3 PIDD1 HMGCS1 ATAD5 MMRN1 FOXC2 RAD51 EZH2 GREB1L CDH13 FGL2 NDC80 RIPK3 MSX2 DBF4 MID1IP1 PEX5L SHCBP1 CTNNA2 PKD1L1 JAZF1 SV2A MTBP APBA1 RBM47 IGDCC3 PLSCR1 GABRB2 SLC16A4 KCNIP4 USP44 PCDHAC2 PTCH2 TGIF2 PLBD1 C1QTNF4 ROGDI SI MIS18BP1 PIK3C2G NEURL1 B3GALT5 H1-10 BEX1 SNAP25 JPH2 CYS1 KNSTRN RRAGB EZR ESRRG WDR62 WDR89
Column: 40478_2019_789_MOESM5_ESM.xlsx-1161_DEGs_Acute_in_vivo-Unnamed_9
Caption: that were only dysregulated in acute in vivo NVUs (|FC| ≥ 2.0; p < 0.0**5**)  Table S4. List of unique differentially expressed genes for all models according to the Venn diagram of the models (fold change |FC| ≥ 2.0; p < 0.05, false discovery rate corrected). (XLSX 745 kb)

Genes (1529): RTL5 OGFOD3 MAP3K6 PLLP RYR1 RSPH4A FAM8A1 CTNNAL1 TMEM229B SLC35B2 CSF1 EPHB6 RNASE4 DAPK1 SEZ6 ARHGAP6 VIP GSS HOMER1 AHNAK CREB5 FKBP4 MEST DNAH9 NPTX1 ARHGAP18 MTHFD1L FIGNL2 SLC24A4 RAVER2 CACNG4 KLHL33 NAIP ABCC8 FAM234A CACNB3 GSAP COL18A1 MTHFD2L ODAD2 ADCY8 S1PR5 COL4A1 DGKD LCAT KIF6 PPM1D NOL4 GJC2 PDE7B TMEM132A SOX1 CSGALNACT1 MAPK7 DEGS2 EPHX4 GPR6 COL4A2 PEAK1 SLC43A3 RAMP2 DBNDD2 LMNTD1 SYT12 ZAP70 BSG CA9 KNDC1 B3GNT5 GAD1 PXDN CTSH ABCA7 MORN4 MYL4 DUSP1 TIAM2 PTPN21 NAALADL2 BTBD1 FLNB PRADC1 FAM184A CHML HCK DEDD2 PRKCA NAPRT WSB2 NUAK2 DDC CTSK LRRC8A CCDC88C RASGRP4 PGAM1 USP3 DGKH PLEKHG1 PAPPA DNAJC2 RGS12 FZD9 MYCL ST8SIA2 SP9 PLPP6 PLIN4 MOXD1 DNAH6 TRPC6 FAM171A1 FAM3C DACH1 RUNDC3B TCP11L2 PYCR2 CLEC14A NREP ARPP21 GIMAP4 KCNK3 BTBD3 CNN2 ABCB9 FXYD6 SERTAD1 NOS1 MCHR1 ASPHD2 TMEM145 BCAM ARHGEF37 SIGLEC1 CERK PCBP4 BEND5 H3-3A PJA2 SLC25A35 EHD1 NIPSNAP1 GAL3ST1 DCTD KIF21B WNT5A ANKFN1 FILIP1 ZMIZ1 CXXC5 BCAP29 MTHFD2 PPL CDKN1B SLC13A5 CRIPTO NXN FABP7 PLEKHH1 LCP1 MPPED2 EPHA3 PIEZO1 HHIPL1 TGFB2 FGFR1 HIF3A LINGO1 MUSTN1 A2M GSN TRIM17 TUBB6 FLRT2 LPIN3 NEK3 HCLS1 ADAMTSL2 SH3RF2 FGD3 PXYLP1 TMEM212 TRHDE CCDC136 STAT2 ARHGEF10 AP1AR RHEBL1 RAC2 TMEM266 FEZ1 PLCB1 SLC14A1 HUNK MGAT5B RPH3AL ADGRB2 SPATA33 ULK4 DNASE2 DHDH PDLIM1 CCL28 HPCAL1 CLIC1 TRPC7 HACL2 FCGR3A PKD2L1 CCND2 ERC1 PPP1R17 FOXO1 MVP KCP MYO3B UBXN10 IL1R1 GLYCTK RTN1 CD36 VAMP8 RIN1 PLIN2 LYRM7 B3GNT9 SFXN1 MICALL1 MAGI3 TAF4B RNF123 DYRK2 COL20A1 TBC1D17 TRMT61A CD9 AMER3 LAMC2 EIF4EBP1 LAT2 SNX10 CYP2S1 SMCO3 CEBPB PTPN22 B4GALNT1 GNG11 DLGAP4 PARD6A PIK3IP1 FAT4 A3GALT2 PTPRM RASL11B KCNB2 CHRNB1 PHACTR4 CCKBR QTMAN PHETA1 TBC1D30 AGPAT4 PPP1R14A PPP3CB DPH6 SLMAP HPGDS DRC12 DLG3 GPR161 FAH RAB26 SLC16A11 KCNK9 FAM43A ANK1 JCHAIN LRIG1 SRR ENTREP3 SERPINA9 TRAIP GFRA1 DOT1L PPP1R9B LEF1 HKDC1 PAM RAP2B LMBRD2 CFAP43 LAMP5 CDC42EP2 HEATR5A ITM2A TOB2 DBN1 H2AZ1 LMNB2 BMX FOXJ1 TSSC4 STRN ITPKC PLCXD3 ENPP6 LRRTM2 CTSD RIF1 TES SMOC1 CAMK2D LRRC20 SCARB1 CDH18 ARPC1B TMEM108 APPL2 SLC35D3 SYNPO LZTS1 BAG3 ASPG FRMD4A ROBO1 TELO2 MACROD2 EPHB2 APOBEC1 TANC1 CCDC149 UNC5B ESR1 NLK FAM13C TTPAL LILRB4 TBXA2R KITLG PLXNB2 IGSF9B JARID2 PTPRR SPHKAP ASIC2 ALOXE3 SMYD5 TUBB4A CLIC6 LENG1 KLK8 AP1S1 DNAJC15 PDK2 DAZ2 IGF1 PRKCB GPR63 CEP19 SKIL ZBED5 ITGAX NPY2R PADI2 UBTD1 CFP IKZF2 ANGPTL4 VIPR2 PWWP3B PITPNM2 HRAS RNF32 LMBR1L CALHM5 SNAI2 PCED1B ASPH LRP4 PRDX4 HMBS TBX3 GPR83 PPP2R1B ADGRA1 SLCO4C1 NT5C1A PLOD2 INHBA MMP14 ELAVL2 ANKUB1 ABHD16A LRATD2 THSD7A APOD LANCL1 GPX3 PDE4A PRRG3 CDH4 ARMCX5 GRIA2 SLC66A1 MIMS2 TBX2 PPP1R9A ASB11 ID4 RPGR PDZD4 STRIP2 KCNQ1 CRTAC1 OVGP1 SYNE4 LARS2 HEMGN SAT2 PLCD1 MYT1 MTFR1 FRAT2 ISLR TPBG GPSM1 GPR139 SHISA2 TSPAN18 SNRK ZYX ATP13A4 RAB11FIP2 CHST11 C1QC SORT1 AQP1 FNBP1 PGLYRP1 BMF ZNF7 ELMO3 BMAL2 OSCP1 KCNG4 PPARGC1B NEXN TNFAIP6 ITPR1 UNC79 RGS10 GALNT7 SEMA4C ZSCAN18 TLR4 GLTP INF2 S100A13 EPB41L4B PLAUR DNAAF11 ZNF831 EPS8L1 RPP25L LGI3 GPR153 RGS22 ONECUT2 PLVAP ATOH7 KCNJ12 ITGB3 RPS6KA2 FZD1 PIK3R3 ODF2 FMO2 HDAC9 SLC43A2 SLC11A1 PACS2 SERPINI1 SNTG2 KHDRBS2 TNFRSF14 PALLD ARVCF NUP85 MRGPRF PRUNE2 CRISPLD1 CCDC28B ARID3A LRRC75A GPR68 FHDC1 MAST1 SPARC DBI PLCB4 HAPLN2 MKRN3 POLR1D RHOG NTS PLCD4 SGCD ASAP3 NDE1 PARM1 TMEM120B HR IER5L KLHL13 TMEM240 SPSB1 NUP93 TYROBP RARA CCDC13 ITGA8 DSEL DNASE1L2 DAO WSCD2 KLF12 SLC29A4 CAPN1 FANCB CARNS1 HHATL ETV1 ZMAT3 CDK14 ZC3H12B TFPI FN1 FRMPD2 EBP PLEKHB1 MKX TUB MINDY1 PRRT4 BTG1 COL11A1 WNK3 SLC1A6 EFHD2 TUBE1 CDK5R1 PCSK6 TMEM125 MRTFB ATPAF1 ADAMTS10 NLRC3 XKR6 THRSP LAMA1 KCNAB3 LSP1 PLAT KDR LITAF ARHGAP20 ERICH3 UPP2 ZNF687 SNX22 RGS19 ITGA1 FXYD1 C2CD4C SH3RF1 CD4 CFH CEP95 GPRC5C H1-0 LRGUK LPGAT1 KCNH4 ADAMTS1 NIN CHN2 SGTB CSRNP1 PAPSS2 PHLDB1 SAP30 L3MBTL3 AGBL2 ADORA2A CDK20 PLD5 LRRK2 IL34 PDK4 DRC1 MMP16 INKA2 NKX6-2 NQO1 HDGFL3 PDZD2 TESK1 KIF27 RNASEH2C RORC ADCY3 ATP1A1 RHPN2 CFAP44 PLK2 TNIK TCERG1L GRAMD2A IL2RG ZNF286A GCNT1 ZBTB7B MTCH2 VTI1B SIDT1 DENND6B TMEM44 MXRA8 OLFML1 FAM228A IRAK1BP1 CRTAM DNAH5 SEMA5B NR1H3 YWHAZ LURAP1 KIF13A CD74 FKBP10 CEP112 FDXR SUSD6 EPOP SMOX EYA4 SHANK2 HAS3 R3HDM1 PDE1B EPHX2 RHOJ PHLDA1 APOE APEX1 TNFRSF12A HES5 NALF2 ARG2 EMCN PANX1 SDC4 RCAN3 CDHR3 IFI16 SLC2A1 PHYHD1 SPAG16 MAPK12 CCNDBP1 ST6GALNAC4 TTYH2 NOVA2 SPP1 E2F3 SOCS2 TMEM51 OTOF GP1BB KLF5 STOX1 CHCHD7 PTCHD1 NID1 ECM1 RASA3 PACSIN3 PDE3B C2CD2L ZBTB16 KLF1 RHCE CLIC4 CTBP2 NRG2 STON1 SLC46A3 SEMA6B BCR B4GALT2 KAT2B ALOX5AP DUSP6 RGS4 RHOC TXNIP TCHP ELOVL1 MGST1 MMP19 FRMD3 SCHIP1 FCGRT SALL1 MS4A6A SLC25A34 ARPP19 KLHDC7A SLC35B4 TTL TNFRSF25 VEGFA HRH2 ST8SIA5 USP29 ADGRL2 TSPAN9 HAUS7 FST PLEKHO1 GMPPA SERPINA3 LRRC3B LINGO3 AGFG2 BCAS1 SAMD12 HS6ST3 PIEZO2 ENTREP1 MEI4 PRLR HTR1F ADAMTS4 LRRC8B GYS1 ANKRD34B SPINT2 PPP1R16B ADSS1 NPAS3 JUP QSOX1 CMTM3 SDC1 LTF CYYR1 ECSCR ATG16L2 CSF2RB CIT MZT1 IGF2R SPIN1 TRIQK DOCK6 CA10 PGRMC1 KCND1 HGF TCEAL6 TMEM91 CD68 ADAMTS17 MAML3 AMZ1 KLF2 JUND INHBB TRIP10 PPP3CA SNX30 ERRFI1 BRPF1 TMEM215 ANKRD9 CDH8 ADGRL4 TRIM3 TLE2 SLC4A2 APOLD1 TTC21A GUCY1A2 SCN7A ZBTB46 FCER1G SLIT2 CCDC3 MPP4 SAAL1 FOXO3 SDK2 THBS3 LXN FAM216B EFNA1 ST8SIA6 SH3BP5 ATP2B1 LAYN SPECC1 SMG1 NME7 NECAP2 TRARG1 BLVRB EXOC3L1 P2RY13 SACK1H IGSF10 KLK6 GASK1B HTRA3 GNB4 ARK2C EFCAB6 DNAI7 SATB1 LHPP H6PD CNMD DNAH12 MYRF FHL2 KCNK2 CCNE1 BCAR1 FGD2 ARHGAP32 GABRA4 SNN HLA-A DEPTOR MYOC ALDH1L2 MUS81 TMBIM1 GOLM1 CNTNAP4 R3HDM4 KEL C1QA DNA2 MARK1 KRT12 PMS1 GSG1L ECHDC2 PCDH15 ABCC6 RBM3 PLP1 SLC41A3 PRELP ZNF219 ZNF239 PDP1 TMEM8B MEOX1 TCF20 ASAP1 ABR SH2D5 RFX2 CCDC120 TLCD3B CHDH AK7 LPCAT4 SYNPO2 C4orf33 AQP6 CTSS PAFAH1B3 BRINP2 PLSCR3 GRIP1 TRIM67 CCL11 PIGZ ATP2B2 LRRN1 RTN2 KCNK10 SLC12A2 TLE3 CPOX TNFRSF1B PROX1 KLHL4 PPFIA1 MMP17 TRMO BLOC1S1 NOS3 PPP1R15A FAT1 POLK ARHGEF17 DUSP14 ISG15 FNDC9 CD300LD TMEM74 UCMA LIN7A SPI1 DYNLT3 KIF17 EYA2 CYLD HMCN1 FADS6 CAP1 ICAM2 SMPD3 VWF FAAP20 THEM6 GALK1 SERTAD4 RASA4 LMNA USP11 RHBDF2 RIC8B AK4 YPEL1 NME1 SOX17 CD63 GUCY1A1 AGBL4 PPT2 CCDC63 TRPM2 MAFF RNF150 LDHA RAB37 CROCC TNFRSF21 GSK3B SEL1L3 TRIM62 SERPINH1 ANXA5 CAVIN3 WNT2 GALNS PHLDA3 ATXN7L3 GRIN2C TFEB TMEM238 KLC4 OGFOD1 HSPH1 MID1 SRGAP1 TIAM1 ABLIM2 EPHA2 ARHGEF7 CX3CR1 CA8 ALS2 PRSS35 BBOX1 GPD1 WDR47 BMP5 FBXO16 DBP ZNF212 TRIP6 HS3ST1 METRNL PCDHB12 CA1 TRIB2 C1QB TMEM278 KIAA1217 AP1G2 SLC45A3 MALL NUDT11 SAMD15 ITGB2 EXTL1 TSPYL5 SLC39A10 LAMA3 KCNK12 PRR5-ARHGAP8 TIPE3 ARSG EFEMP1 SORBS2 FOS RAB34 GRIA3 GRN SLC32A1 ABAT CACNA2D1 SMARCD2 CYP27A1 ST8SIA4 CYTH1 PXDC1 SMARCD1 RNF182 BBC3 HIF1A ZNF76 DPYSL4 ATG4D IGFBP4 PRAF2 CARD19 TMEM201 PLK5 CDKN1A IVNS1ABP ADAM15 CYBA SERPINB1 MARCHF1 CYSLTR1 RFTN1 CD48 PDZRN4 MFAP5 SEMA3A LMTK2 MAST3 PLEKHF1 C3AR1 LDOC1 SLC9A2 ARHGAP30 GPR135 WFDC1 CMKLR1 RBMS3 CRYAB FOSL2 GCNT2 IKBKE PPP1R1A ARHGAP33 PCDH20 NOL3 HMGCL ACVR1C SGK1 TMEM106A SLC66A3 HYAL2 CMTM5 LYNX1 IDH3A IRS1 BNIP3 SOX5 NTF3 CNNM4 RBP4 EPS8 FAM107B UROD SSTR2 NCKAP1 ALMS1 SCX PRR5L CRISPLD2 DOCK3 TIMCC SLC8B1 RPS6KA1 HS6ST2 MAGIX EMID1 EPHB3 EGR2 SLC26A11 CYFIP2 KANK2 GHDC NAGLU MMP3 COL4A3 RTN3 YBX3 MAP4K4 GJB1 CDON CBR3 LZTS3 MZF1 DOCK5 OLA1 LRRC23 RUNX1 ROBO3 GPR62 SCUBE1 RHAG HLA-DRB5 RAMP1 MAN1C1 MUC3A COTL1 DOCK9 MBP SNTB1 CYP4F8 RASGEF1B PPP4R4 FXYD5 SYT9 RPRD1A CERS2 ATP7B NIPAL4 CD300A CMPK2 AREL1 CA12 SUSD1 AFAP1L2 TIGAR POU3F3 TUBGCP6 ATP6V0E1 RHOBTB2 ZNF697 SRRM4 ORMDL2 BAMBI RGS7BP COA5 PDLIM2 GABRD S100B CEP126 ZMAT4 FSTL4 GDPD2 CXCL6 OTULINL MCAM ENDOG NPNT CSRNP3 TSPAN2 GLI3 NGDN LEO1 NT5E ADIPOR2 AR CPEB1 KLF6 BMPR2 FIBCD1 ARRDC2 LURAP1L OCIAD2 SEMA6C TMEM63A CSMD3 UST MTPN CXCR4 ENDOD1 LIN28B LAMA5 SYK OSBPL8 CDC42BPG SESN3 FMN1 HAPLN4 ARHGEF19 CDH10 CHGB PDE4C MSN RGL1 CRTC3 RSPO3 LMO2 LPL ISLR2 MMP23B SEC14L5 SOCS5 POU3F4 MARVELD2 MCUB SNX7 SLC25A29 ZDHHC15 PXN PTPRC CNN3 GPNMB PLIN3 EMILIN3 RBM11 FRK HLA-E MYO1D OTUD7B CCDC51 RASGEF1C MAMDC4 TNFSF10 IFFO2 RNF152 ANG YWHAB IFITM2 ALAD KLF4 CDH11 PODN LY6H RARRES2 FRMD8 PRICKLE1 NFE2 POLE4 NUDT19 SHC2 DOK6 STAU2 TIMP4 MREG HMGCS2 SIVA1 SHB MAN1A1 CADM3 USHBP1 MIF4GD RGS14 ROBO2 ZXDB SCN5A LCMT2 TMEM62 EEF2K DISP1 HOMER3 GLDC IDO1 MTM1 HTR2A GPR35 UBXN2B AFF3 ZNF503 SPATA1 AHNAK2 PRMT8 KCNC1 ADCK1 TOMM70 GABPB2 KIF26B CCDC148 PLCH2 RCAN2 AKAP12 RBM24 TMEM176B KLHL29 UGT8 PVALB DUSP18 TCAF1 GRIK4 CTHRC1 PIP5K1B CELF2 BCL7C LCN2 MAPK1 RASL11A TAGLN2 PCDHGC5 PMP22 TMTC4 BCL2L1 ZNF618 CTTNBP2 MCM6 LYRM1 HLA-DQA1 PLAAT1 ZDHHC22 VIPR1 FAM174B PYGL TF MS4A7 RANBP3L CFAP65 HPS6 ALS2CL MYH14 RAB11FIP4 VWA7 ADRA1A MAPKAPK3 FCGR2B TMEM267 EGR1 FABP4 PROM1 LRRC55 PLPPR3 GABRQ FGD4 GJB6 MPEG1 SYNE1 C4B SUB1 OPRL1 TPPP3 ANKDD1B PLEKHH3 HAUS3 VCAM1 SCUBE3 TOX3 EGLN3 SBNO2 RHBDD2 CCN1 NAB2 CRHBP SIAH3 JUN TPCN2 ABCA2 PARP3 ABI2 NEB DRC9 PAPPA2 RPS6KA6 POU3F2 TSPAN4 CYTIP APLN SLCO2A1 PDLIM4 SAMD14 CACNA2D3 CH25H IL15RA PCDH18 SMARCD3 CALCR PRPS2 GFRA4 ATRNL1 ANO2 ADAM11 ARL15 LRRC10B BAIAP2 SLCO5A1 LRRC32 DDIT4 CD82 RIOX2 KCTD1 TMEM132C GPRC5B ARHGAP42 IFRD2 CSMD1 PLA2G7 CASP3 CDH23 CEP76 KDM2B TMEM117 RSPO2 TRPM6 ZNF462 CXCL16 COXFA4L2 ANKRD42 KCNQ5 GGACT PBX1 FAM20A PKNOX2 DUSP16 CARHSP1 ADAMTS9 FKBP14 TMEM14A TLE4 TRIM37 LTK MN1 RAMP3 S100A9 CDC42SE2 PBX3 CEBPD ZNRF1 KHNYN PRKG1 OPLAH COL27A1 RERG CCS ABHD4 CDC25A LHFPL6 MYO1B UBASH3B PCDHB5 NFKBIZ DCX CDR2L MYO1F CELF3 HGH1 SLC16A2 STK26 TSPAN15 NIBAN2 DKK3 LDLRAP1 IER2 RHOU CERCAM TMEM63C PIM3 CAGE1 FYB1 TP53I13 CACNA1A ATP8B1 COL4A5 WNT9A TRIOBP LRRC2 HSPG2 MAN1A2 BTBD8 TEP1 TNNI1 EIF5A2 UNC13D CDC7 TSPO FZD6 IGFBP5 FAM53B POLG2 DACT1 S100A8 ACKR1 CD84 PPP1R3G CHD3 RUNX2 STAP2 PI15 PSEN2 CNP OBSCN ANKRD33B HTR4 MMAB HS3ST5 CDH15 FBXO32 ATP2B3 NFKB2 PLXNB3 CCN2 UBQLN2 KIF13B TMEM154 FGF2 TTC19 CMTM8 MTCL2 LZTS2 ANO1 TSPAN12 PROCR PLPP2 CLDN5 B3GLCT TTLL1 RCN1 BMP1 EFCC1 COL8A1 ANKRD34C DPY19L3 TRABD IGSF6
Column: 40478_2019_789_MOESM5_ESM.xlsx-1714_DEGs_Chronic_in_vivo-Unnamed_9

Genes (48): LCP2 CA7 FSCN1 CD247 RNF144A DAPK2 HYAL1 LSR MMP25 TNFRSF8 SIX1 ENTPD1 MARCKSL1 IL7 IQGAP2 CHAC1 ENPP2 PTPRJ NOS2 PITPNM3 SRMS INPP4B PYCARD FAS GNG5 ENDOU RASSF2 CA2 F8A2 SOX4 SLC38A5 ST14 F2RL2 PDCD10 DHH NEURL2 FADS2 CFTR SELENBP1 SNCG ZFP28 IRF8 RALGPS2 NHERF2 MAFB SLC39A4 COL7A1 SPRY1
Column: 40478_2019_789_MOESM5_ESM.xlsx-54_DEGs_in_vitro_only-Unnamed_9

Genes (23): ATP2B4 GNG2 FAM107A VIL1 S100A10 TSPAN7 CD38 MGP CHRD MAP2 OLFM2 SYNE3 TMEM158 LTBP2 KCNJ2 TGFBI VSTM5 SNED1 MAL SAMD5 CAND2 TNFAIP2 CRIP1
Column: 40478_2019_789_MOESM5_ESM.xlsx-23_DEGs_common_to_all-Unnamed_25

Genes (66): MAL RASGRP2 TMEM158 NKD2 TIMP4 MAP2 CCL13 KCNQ4 CCDC88C SKA1 SAMD5 KIT EFEMP1 AFAP1L2 VIL1 PACSIN3 RHPN2 CAND2 MGLL LONRF2 APLNR SIX4 L1CAM CRIP1 MEST MGP SCUBE3 GNG2 GBP6 ACOT11 CMKLR1 LTBP2 CDCA7L SYNE3 CD38 ATP2B4 IER5L SYK VSTM5 TNFAIP2 TF MAGIX TNXB PTPN18 SERPINB8 S100A10 PTPRR TINAGL1 CHRD SOD3 TSPAN7 ALS2CL FAT1 CACNB3 HECW2 SNED1 CDKN2B FAM107A CD82 KCNJ2 NLRC3 OLFM2 FRZB TIMP1 CXCR4 TGFBI
Column: 40478_2019_789_MOESM5_ESM.xlsx-67_DEGs_common_vivo_and_vitro-Unnamed_25

Genes (1166): KCNJ16 TMTC1 CXCL12 CERS1 GALNT9 DPF3 ZNF395 CHRM1 RWDD2A GREB1 DNAH11 LYZ SLC22A3 SPRN CYBB HMOX1 USP43 MYRIP NT5DC2 LGR5 ZIC2 SLC4A10 LHX2 RHBDL3 DLX6 NAV3 CTNNA3 CBX2 EMILIN2 AEBP1 NPY1R CBLN3 ATCAY CGREF1 THBD CACNB2 EPHA10 ZNF365 GRM3 SGIP1 SERINC2 PTPRO RGS17 VSTM2L FBXL2 SLC16A10 KCTD4 CD44 RASD2 ALDH16A1 ILDR2 DCLK1 CD109 CHRDL1 NKAIN1 GJC3 NRSN1 KDELR3 VSTM2A KHDRBS3 NLGN1 TPGS2 NPAS2 COL2A1 CLSTN2 NKAIN3 ELFN1 CNTNAP5 FA2H PREPL STK32A PTK2B SLC7A7 CALY TPRN AKAP6 ZBTB18 PSD CNIH2 DUSP5 ST18 ADCYAP1 NLRC5 VWC2 GRID2 KIF20B SMIM17 ATP1B1 CENPF CBLN1 PORCN DLX1 PDGFRL LBP SH3BP2 SOWAHB TLL1 CBLN2 ITPKA TLN2 PAWR ENPP5 ZNF521 KCNH3 AQP4 SLC38A2 EMP3 CDK1 ATP1A3 BEND4 TMEM119 PNCK GFAP FBXO5 ARC MPV17L PCDH19 MAP9 PRR7 ADRA1B ENPEP KCNT2 DRD2 ROR1 CCNF CNTN2 BARHL2 TBR1 ERMN HLF ADCY5 ZNF804A FAM163B TACR1 KCNMA1 NHLH2 GABARAPL1 CPNE6 SLC16A3 SLC35F1 FGF13 CDK5R2 SYTL5 DCC DPF1 BUB1B CYP1B1 MPP3 GABRG1 C1QL3 C3 H4C9 CSPG5 FLRT3 TSHZ2 DGKI H2BC14 MSR1 PNMA8A RIMS3 SLC22A8 WDHD1 IER3 KCNV1 TOMM20 PDIA5 KCNAB1 CCDC106 LOXL4 REPS2 MOG NDST3 NCAN CNTN6 DDO CDKL5 GCNT4 BEAN1 ABLIM3 PCSK5 RAB36 SYT1 SHMT2 NEURL1B ADRA2C BARHL1 ASTN1 ANGPT1 SLCO1C1 ZFHX3 TMEM132B IRX1 DDIT4L S100A6 OMG TRHR PCSK1 CX3CL1 KCNF1 SYT16 INSYN2A NEUROD2 SLC35F4 LDB2 TUBG2 H4C6 WDR49 PGR E2F2 FAM217B KALRN MATK ADRA2A PDE8B EOMES ITPK1 HRH3 TNFAIP3 YPEL4 TMEM255A TGFB3 NEUROD1 CYBRD1 ZFPM2 CNPY1 RXFP1 TRO ZBTB42 TIMELESS ELMOD1 ALDH1A1 GABRG2 SLC43A1 CACNG3 DZANK1 MCM2 MAP1B RASSF4 GPRIN3 RBM38 CRYM NRG3 KCNT1 NTN4 BAIAP3 NETO1 TMEM178A CYB561 OPCML ISM1 SLC2A4 TLR2 EFNA5 HK2 HTR2C ZFHX4 SLC6A11 MFSD2A NAT14 SLC6A5 CNTN4 BMP3 WRAP73 CHRM4 PDE2A CA14 SCN3A GIPC3 TGIF1 TANC2 FHOD3 SYNDIG1L ASPM SVEP1 MYBPC3 ZNF536 NAALAD2 CDKL2 CA11 RARB FAM163A MYO5A REEP4 IL1RAPL1 SLC5A5 OXTR ZIC4 ESPL1 EFNB2 KCNIP1 PRIM1 ADD2 ECEL1 SOWAHA TRPM3 JAKMIP1 SLITRK3 MYCN GALNT6 WNT7B HBA2 SLC1A1 TLCD1 ALAS2 TBATA MME KCNQ3 PCDH10 HRH1 STX1A MTFP1 ANXA1 CHD7 PRAG1 MTCL1 NRP1 ART3 MKI67 MEF2C PEG10 PI16 CCDC85A CHN1 SNPH ODC1 DAGLA DUSP10 L3MBTL1 SLC30A10 PCDH8 LYPD6 TPX2 CACNA1H PDE1C GPR88 CHRNA4 HNMT LYRM9 STX11 PTGIS UBE2L6 GPR34 DIO2 ATP6V1G2 GRM7 DACT3 COL6A2 TLR8 SLC17A8 BOC PLEKHG4 B3GALT2 COL8A2 FBXL16 RTKN2 NCDN ABCC12 KCNH5 SUSD4 FAM171B MMP12 GABRA2 ICOSLG NPR3 NXPE2 ADCY2 NECAB1 FRAS1 OPRD1 PCP2 ZCCHC12 EPN3 ZDBF2 SPN ACSS3 ACSL4 CLVS2 DGKB WDR17 H3C15 CHRM2 RAB27B DLX5 DCLK3 FLNC RRM2 MBOAT7 HPCA BCL11B GLRA3 AGAP2 CCR2 CRHR1 ICAM5 RORB RAPGEF4 GADD45B IL11RA MMD SPAG5 H2BC5 PAK6 SEMA3E SLC39A8 ZWINT PPP1R1B LRRN3 SIX3 DOC2A DRP2 CNIH3 CHRM3 NR2E1 PIANP RELL2 MAL2 PPP3R1 GPLD1 SHROOM2 ADM BEGAIN EPHA6 TENM3 SLIT1 DNAH3 RASGRP1 SCN3B GAL3ST3 SYT17 FGF12 SYT6 CELF5 HAP1 CBLN4 MNS1 HAPLN1 KCNC2 SNTG1 CLCF1 ODAD1 NXPH4 LIG1 RGS6 GRID2IP NKAIN2 ANXA4 LGALS3 ZNF483 RCOR2 SLC4A8 PLXDC1 B3GALT1 GPR61 PIM1 WFS1 SALL3 TRPV4 MLIP WASF1 SLC6A20 TRAF1 DSCAM TMEM163 SGSM2 CPNE5 HS3ST2 PAX3 RHOF TNFRSF19 ANGPT2 OLFM3 DHRS11 EOGT GPR149 OPRM1 H4C2 ANKRD29 HLA-DQB1 CPLX1 H1-3 CNTN3 ADAMTS18 TENM2 GJB2 BCHE DCN MRAS ARHGDIG PRDM16 IL1RAPL2 PTPRN RNFT2 RAB40B SP8 RAP1GAP SAT1 B3GNT3 ALK COL25A1 HPCAL4 SLC1A2 SLC15A3 SERP2 DMD SLC4A1 EN2 GRM8 OPRK1 SPOCK2 LGALS1 ISL1 SSBP2 GPR45 LYPD6B NUF2 MYT1L MYO5B FBLN5 NDNF ADAM23 SYT2 GLIPR2 GPC5 MOB3B MEDAG MMP24 PLPPR1 CHST1 SEMA3C PCDH17 DPP10 BRSK1 SHROOM3 TFAP2B APC MGAT4C PRKACB TP53I11 PCDH7 ITGA7 FAM111A LRIG3 SHISA8 KCNA3 VWA5B2 GFRA2 STK10 LOXL1 EPHA4 PKHD1L1 SLC5A7 GRID1 MPPED1 CYP26B1 ITGA2B NFIX SATB2 HILPDA LRATD1 SMC4 SYNGR3 PCSK9 LIX1 USP27X CTSE NPY DNAH7 SLC7A10 RAP1GAP2 GRIN2A PTGDS SEMA4A LMO4 MLLT11 ADHFE1 CAMK1G H2AC20 XPR1 RGS3 GNG4 DNAH10 ASIC4 RGS20 QPCT PFN2 SEPTIN5 GABRA5 RAB3C HTR1B GRIN2D GNAL RAB6B KCNIP2 DACT2 EPAS1 SPATA2L DGKK ARX ENTREP2 FMOD LTBP3 CLCN1 SERTAD3 RRM1 EFHD1 POLD1 BCL2L11 MAG XKR4 RAD54B TOP2A NECAB2 PRICKLE2 SLC7A4 GRHL1 COL1A1 ZDHHC23 SPTBN2 KCNS2 CHRNA7 NRIP3 RPRM ENTPD3 ATOH8 NDRG4 FEZF2 SYT5 THSD7B ANKRD6 CYSLTR2 IDS ATP8A2 NEUROD6 SLITRK5 GRB7 COL3A1 ENC1 RFC4 LRRC7 KCNC3 APCDD1 TAGLN GABRA3 ADGRB1 RGS2 CLSPN CLDN10 PALM2AKAP2 GALNT15 AHI1 CENPE GPR26 PGM5 GNG7 SLC2A13 NRSN2 TMPO EFNA3 INSC SCN4B CACNG8 SCG2 DNAL1 FEN1 CNKSR3 FZD2 LYPD1 SSTR1 SPOCK3 AK5 TOX2 CDH6 TRIM9 GABBR1 RAB27A H2AC1 ZFP92 ACTN2 HOPX PTGS2 CYRIA GALNT14 SLC13A3 ANLN CDKL4 CNTNAP3 NLGN3 INSYN2B NDST4 IRX3 CORO6 AOC3 CXCL14 TXLNB ANO3 ADAP2 GRIK1 RASGRF2 ADCY1 LRTM2 EMP1 SLC30A3 PCP4 LPAR1 TAC1 XKR7 ENPP1 KIF15 TUSC3 SHISA9 GNAZ HTR5A TUBB2A NFKBIE PAK4 ADGRG6 H1-2 LRRC3 RNF157 SMARCA1 E2F7 ARRDC3 PRKAR1B LRFN5 GRIP2 SYNGAP1 ANXA2 PCSK1N RIPOR2 AIFM3 MYOF TMEM178B CLDN11 ISG20 KIRREL2 PDE10A COL5A3 SSTR4 ARF3 KIFAP3 SLFN12L PHPT1 LRRC73 GALNT16 KCNG3 STXBP6 CDT1 ZYG11B DLGAP3 BASP1 KIF11 REEP1 RAB9B GABRB1 PRR18 RASGEF1A COCH H2BC3 NELL1 ARNT2 CAP2 BST1 LRFN2 VSTM2B FOXO6 VAMP2 FGR TMEM121B ANKRD45 RGS9 LIN7B SLC24A2 GPR12 POLE TEAD4 BAALC DRAM1 NEFH SYT15 CLXN SLC25A23 SLC24A3 PDE1A FZD7 NSUN7 KCNA5 SOX11 SOCS3 LYRM4 DNMT3B SH3RF3 GABRA6 TMEM179 MDK PSMB8 MYOM1 STARD5 TACR3 TAFA1 ITGA3 LGR6 VGF SFRP1 STAC2 NCEH1 SST H2BC18 IL18RAP DGAT2 GALNTL6 PDE3A CEMIP ERMAP HYDIN SHC3 TRIM10 RSAD2 CDR2 GPX1 IL18 RELN NEFL GALR1 TRPC5 GABRB3 IMPACT SPIDR CAMK2A SACK1D H4C3 BCL6 CNTN5 HBB MAB21L1 COL4A6 MYBPC1 ATP13A5 GRIK5 KCNJ4 GDF10 TRPC4 PRC1 NCAM2 RAPGEFL1 DLGAP2 FAM124A YWHAG DNAJC27 HTR7 CXADR CPNE4 WNT7A SEMA3D PKIB TENM4 DLG2 LRRTM1 NFIL3 HECW1 PRKCG SERTM1 PRKAA2 BCL2L15 KCNAB2 TMEM252 SLC6A9 SCARA5 RNF112 LHX1 GRIN2B GRIA1 TRANK1 ST6GALNAC5 ELF4 VWC2L NANOS1 CAMK2N1 CNTNAP2 DMTN UNCX GRIN3A FBLN1 FAR2 CHSY3 PDYN INPP5J TRNP1 HTR1A MYO1G WNT3 UBE2C RYR3 LRRC4C DOC2B BCL11A NIM1K RGS11 GPR101 USP13 KCNH7 GRIK3 DDAH2 SELL ADRB1 DDN ACTR3B CTDSPL LUM CTXN1 PRKG2 CLEC1A MEIS2 TENM1 KCNN1 DCUN1D4 H4C1 HSPA12A TENT5C EPHA7 ZIC5 CDH12 PRSS12 TAFA2 RNF180 CD55 TPD52L1 EGR3 PRKCE ATXN1 OGN PTPN5 CERKL PNMA3 SV2C CACNB1 ERC2 SYT10 PCDH11X GADD45G ANKRD37 CDK5RAP2 EPB41 GPR155 CDKN2C TSC22D3 KCNA4 LRRTM4 DLK2 OTX2 ST8SIA3 REC8 RPRML IL16 IL20RB SLC17A6 PERP GRM4 WIPF3 MAMDC2 KIFC2 NRK E2F1 PPP2R2B RIMBP2 CITED2 NCALD GRAP2 PLD3 STC2 CREG2 MYB OAS3 CLIP4 SLC7A3 ALPL EMX2 ARHGEF9 EXPH5 FXYD7 ADAM8 FAT2 RAB7B NXPH1 PRKAR2B AKAP5 EPB42 GLRA2 FOXG1 UBE2QL1 KCNG1 IRAK3 SIPA1L1 TMEM196 NUSAP1 SEMA3G CYP46A1 RESP18 MARCHF4 UNC5C ACTA2 ADAMTS3 MCF2 FAM169A PPP1R3B PTGER3 ANKRD63 GRM5 UNC5D WWC1 PGF DLK1 ARHGEF33 ASTN2 FAT3 LOXL2 BMPER LHX6 PTPRN2 SCRT2 GUCY1B1 EPHA5 BHLHE22 SLC13A1 PLXNA4 FAM81A GADD45A SPATS2L PPM1E PENK MAGEL2 GAA DDR1 SGCZ GREM2 TOX NCS1 CCNA2 KCNN3 NHS CAMKV CADM2 PKN3 PHF21B KIF5A KANK4 PHACTR1 HMMR THRB TNR SCN9A TRAPPC6A ICAM1 NWD2 SORCS2 RASL10B ADAMTSL4 SLC6A7 SHF SLC16A7 XYLT1 AJAP1 SULT4A1 SHISA7 CPXM2 TMEM130 ATF3 TSPAN13 RAB3B ALCAM COL15A1 CPNE7 P2RY2 NGEF LRP2 GNGT2 CYP4X1 PNMA2 UCHL1 INSM1 SPTA1 CAPG B3GAT1 KCTD16 C5AR1 TUBB3 PAQR6 CPE PALB2 FAM167A BMP6 P2RY12 GPR27 SPEF2 ELFN2 UHRF1 KCNQ2 STK32C TP73 CAMK1D FRMPD4 ALDH5A1 SERPING1 GDA LINGO2 CCK ETNPPL F5 NPTX2 H4C11 MEGF11 COBL SHANK1 DLG4 MFAP3L NR3C2 DBX2 HTR1D PAX6 ITGB4 HSPB8 PCSK2 LMO7 MFSD2B KCNB1 IRX2 NSG2 IQSEC3 RDH5 CHD5 PLPPR4 RNF122 HS3ST4 GABRG3 MOBP MPZL3 TMEM200A FAM43B SLC38A11 CADPS2 SLC22A4 KLHL1 ITGAL RGL3 ST6GAL2 GLT8D2 PLPPR5 RAD54L UHMK1 RXRG SYN1 VIM NSMF TMEM132D SORCS3 NALCN MDGA2 CDH9 CECR2 GAREM1 CALB2 PAK3 ZIC1 DZIP1 GAD2 THY1 SMIM13
Column: 40478_2019_789_MOESM5_ESM.xlsx-1225_DEGs_NVU-BMEC-Unnamed_17

Paper: PMC6699077
